Gene lists read by software from the paper's tables and supplementary files (Rummagene). Names were converted to human gene symbols, whatever the organism studied; row order is not kept.

Genes (1381): A1BG, AASDH, AASS, ABCC1, ABCC10, ABCC12, ABCD4, ABHD12B, ABHD13, ABHD5, ABL2, ABRAXAS1, ACACB, ACAP2, ACCS, ACE, ACP6, ACSL5, ACTA1, ACTC1, ACTMAP, ACTR3C, ACVR1C, ACVR2A, ACVRL1, ADAM19, ADAMTS1, ADAMTS10, ADAMTSL2, ADAP2, ADCK5, ADCY7, ADGRA2, ADGRV1, ADM, ADORA3, ADPRM, ADRA1D, ADTRP, AFF2, AFG2B, AGAP5, AGMAT, AGO2, AGPAT2, AIFM2, AK9, ALDH16A1, ALDH1A2, ALKBH1, ALKBH8, ALS2CL, AMT, AMY1A, AMY1C, ANGPTL6, ANKDD1A, ANKHD1-EIF4EBP3, ANKMY1, ANKRD2, ANKRD26, ANKRD34C, ANKRD35, ANKRD37, ANKRD45, ANKRD49, ANKRD50, ANKS6, ANO6, AOAH, APBA3, AQP11, AQR, ARHGAP19, ARHGAP25, ARHGAP29, ARID2, ARK2N, ARL10, ARSG, ARSK, ART3, AS3MT, ASB2, ASB7, ASGR1, ASIC3, ASXL2, ATAD2, ATF6, ATL3, ATM, ATP11B, ATP1A4, ATP2C2, ATR, AXIN2, B3GALNT2, B3GALT1, B3GAT2, B3GNT7, B3GNT9, B4GALT1, BACE2, BACH1, BANP, BAZ2B, BBOF1, BBS12, BCAR3, BCAT2, BCDIN3D, BCLAF3, BCORL1, BDNF, BFSP1, BHLHE22, BHMT2, BLOC1S5, BLTP3A, BMP1, BOC, BRME1, BRPF1, BTNL9, C10orf90, C16orf95, C1QTNF1, C1QTNF3, C1RL, C1orf226, C1orf56, C1orf74, C21orf91, C2CD3, C5orf34, C5orf63, CA13, CABCOCO1, CACNA1H, CAD, CALHM1, CALHM2, CALML4, CAPS, CAPS2, CARD8, CARD9, CASTOR1, CASTOR2, CATSPER2, CBLN1, CBLN3, CBX8, CCDC121, CCDC126, CCDC146, CCDC157, CCDC186, CCDC57, CCDC68, CCDC71, CCDC71L, CCDC9B, CCM2L, CCNB1, CCNF, CCNO, CD2AP, CD33, CD44, CD58, CDC14A, CDC6, CDH19, CDH24, CDH4, CDH6, CDH7, CDK12, CDKL1, CDPF1, CDT1, CENPQ, CEP112, CEP120, CEP295, CEP41, CEP44, CEP78, CEP85, CEP95, CEP97, CFAP119, CFAP184, CFAP221, CFAP276, CHD9, CHFR, CHIC2, CHRFAM7A, CHRNA7, CHRNE, CHST14, CHSY1, CHTF18, CIMAP3, CLDN15, CLEC4G, CLEC7A, CLEC9A, CLIC2, CLP1, CMTM1, CNKSR3, CNN1, CNNM4, CNOT6, CNOT6L, CNTNAP5, COCH, COL11A1, COL20A1, COL4A2, COL9A1, COX10, CPLANE1, CPM, CPT1B, CPT2, CRAMP1, CREB1, CREB3L1, CREB3L2, CRLF3, CRYBB2, CRYGD, CSF1, CSMD1, CSPG4, CSPP1, CTC1, CTDSPL2, CTF1, CTNS, CTPS2, CTXN2, CXorf38, CYP2R1, CYP7B1, CYTL1, DAB2, DACH1, DACH2, DACT1, DAPK2, DARS2, DBH, DBX2, DCAF12L2, DCAF17, DCBLD1, DCBLD2, DCHS1, DCLRE1B, DCP1B, DCX, DDB2, DDHD1, DDIT4L, DDO, DDR2, DDX11, DDX20, DDX31, DENND4C, DESI2, DGKI, DHDH, DHRS9, DHX34, DHX58, DIAPH2, DIPK2B, DLL1, DMKN, DNAAF11, DNAAF2, DNAAF4, DNAAF5, DNAJC28, DOCK6, DOK3, DPH6, DSCAML1, DUSP15, DUSP28, DUSP5, DYRK2, DZANK1, E2F3, E2F5, EDEM1, EDEM2, EDN3, EDNRA, EDRF1, EEF2K, EEPD1, EFHC1, EFNB1, EHD4, EHHADH, EIF2AK2, EIF2AK3, EIF4E1B, EIF4EBP1, EIF5AL1, ELL, ELMOD2, EMP3, EMSY, ENOX2, ENTPD5, ENTREP1, EOGT, EPB41, EPCAM, EPG5, EPHA7, EPHB3, EPOR, EPS8L2, ERBB2, ERCC8, ERMAP, ERO1B, ESCO1, ESRRG, ETAA1, EVI2B, EVI5, EXOG, F11R, F12, FAAP100, FAM114A2, FAM117A, FAM133A, FAM161A, FAM181A, FAM24B, FAM43A, FAM78A, FAM86B2, FANCA, FANCE, FANK1, FAT3, FBF1, FBLIM1, FBLN2, FBXL4, FBXL6, FBXO30, FBXO36, FBXO4, FBXO8, FCRLB, FCSK, FDXR, FGD4, FGD5, FGD6, FGF11, FGF17, FGF9, FGFBP3, FGGY, FGR, FHOD1, FICD, FIGNL1, FILIP1, FILIP1L, FKBP11, FLI1, FLNC, FMN1, FNTB, FOXF2, FOXN2, FOXP2, FOXQ1, FPGT, FRAT2, FRMD4B, FRMD8, FSAF1, FSTL3, FUOM, FXN, FZD1, G2E3, GAL3ST4, GALM, GALNT6, GALNT7, GAREM1, GATA2, GBP1, GBP2, GCH1, GCNT4, GDPGP1, GEMIN5, GGACT, GIMAP8, GIN1, GINS1, GJA4, GJB2, GJD2, GK, GLB1L2, GMIP, GMPR, GNA14, GNA15, GORAB, GPAT2, GPATCH2, GPATCH2L, GPLD1, GPR19, GPR34, GPR39, GPR68, GPR75-ASB3, GPR83, GPR88, GPRC5C, GPX7, GRAMD1C, GRB14, GRIP2, GRK4, GRM4, GSAP, GSTM5, GSTO2, GTF2H2C, GTF2IRD2, GTF2IRD2B, GTF3C4, GTPBP10, GUCA1B, H6PD, HACD1, HAS1, HAS3, HAUS5, HAUS8, HAVCR2, HCFC2, HCN3, HEATR1, HEATR3, HEATR5A, HEATR6, HELQ, HELZ, HEXIM2, HEY2, HGF, HHIP, HLA-DQB1, HOOK3, HPS5, HRH1, HRH2, HRK, HS3ST5, HSD17B7, HSPA12B, HTR3B, HUNK, HUS1, HVCN1, HYCC1, HYLS1, ICAM3, ICE2, IDE, IDUA, IFI30, IFI35, IFI44, IFI44L, IFT70A, IFT74, IFT88, IGF2, IGSF6, IKZF4, IL17RD, IL18BP, IL27RA, IL32, IL3RA, IMMP2L, IMPA2, INCA1, INHBB, INPP4B, INPP5B, INPP5D, INSM2, INSYN2B, INTS13, INTS14, INTS7, INTS9, INVS, IPO4, IPPK, IQCC, IRF1, IRF5, IRS1, ITGA1, ITGA5, ITGAX, ITGB4, ITPR3, JAG1, JAK2, JAK3, JAKMIP3, JHY, JMJD7-PLA2G4B, JRK, JRKL, KANSL1L, KATNAL2, KATNIP, KBTBD3, KCNA4, KCNH4, KCNH5, KCNH8, KCNJ14, KCNJ16, KCNJ8, KCNK10, KCNK15, KCNK9, KCNN3, KCTD11, KCTD18, KCTD9, KDM4C, KDM6B, KDM8, KIAA0586, KIAA1549, KIAA1614, KIAA1755, KICS2, KIF16B, KIF9, KIN, KLF11, KLF4, KLHL11, KLHL13, KLHL25, KLHL28, KLHL35, KLRC2, KLRC3, KRABD5, KSR2, KY, L3MBTL1, L3MBTL4, LACTB, LACTB2, LAIR1, LAMA2, LAMA5, LAMB3, LAMC1, LAT2, LATS1, LBR, LCA5, LCAT, LCP2, LDB3, LDLRAD3, LEPR, LETM2, LIME1, LIN54, LINGO3, LMCD1, LMO1, LPAR5, LPAR6, LPP, LRBA, LRCH1, LRMDA, LRP1B, LRP5, LRP6, LRRC32, LRRC37A3, LRRC42, LRRC43, LRRC45, LRRC56, LSM11, LSM5, LTK, LURAP1, LURAP1L, LY6K, LYAR, LYL1, LYN, LYPD6B, LYSMD3, LYST, MAD2L1, MAFF, MAGEL2, MAGIX, MAK16, MANBA, MAP3K14, MAP3K20, MAP3K3, MAPK7, MARCHF11, MASP1, MATN2, MB21D2, MBD5, MCM2, MCM5, MCPH1, MDGA1, MDGA2, MDH1B, MDN1, MED12L, MED14, MED18, MED20, MED26, MEF2B, MEIS1, METTL18, METTL21C, METTL4, MEX3D, MGA, MGAT5, MICALL1, MID2, MIER3, MIMS1, MINDY4, MINPP1, MKS1, MLLT10, MLXIP, MMP15, MMP19, MMRN2, MN1, MNMIP1, MNS1, MOB3C, MOK, MON2, MORN1, MOSPD1, MOV10, MPP3, MROH8, MSI1, MST1, MTAP, MTERF4, MTF1, MTF2, MTFP1, MTHFD1L, MTHFD2, MTHFD2L, MTHFS, MTHFSD, MTM1, MTPAP, MTR, MYCN, MYCT1, MYD88, MYL3, MYNN, MYO16, MYO19, MYO1E, MYO5B, MYOM1, MYOZ3, NAA25, NAA38, NAGLU, NAIF1, NBPF3, NBPF9, NCAPG2, NCKAP5, NCOA3, NCR3LG1, NDST3, NECTIN3, NEU3, NEXMIF, NFATC1, NFATC3, NFATC4, NINL, NIPSNAP3B, NKD2, NLRP2, NLRX1, NMU, NOC3L, NOCT, NOP14, NOPCHAP1, NOS1, NOS2, NOXO1, NPAT, NPHP4, NPL, NR1I3, NR2F2, NRF1, NSL1, NSUN3, NTN1, NUDT19, NUFIP1, NUP155, NUP205, NUP35, NUTM2A, NVL, OAS1, ODR4, OFD1, OPLAH, OSBPL7, OTUD1, OTUD3, OXNAD1, P3H3, PAFAH2, PALMD, PANK1, PAPLN, PAPOLG, PAPSS2, PAQR7, PAQR9, PARP11, PARP14, PARP16, PARP9, PAX6, PCDH20, PCDHA1, PCDHA10, PCDHA11, PCDHA4, PCDHA6, PCDHA7, PCDHA8, PCDHAC1, PCDHB10, PCDHB14, PCDHB15, PCDHGA8, PCF11, PCGF6, PCK2, PCSK5, PDCD11, PDE6H, PDE7A, PDGFC, PDIK1L, PDLIM1, PDLIM4, PDSS2, PDYN, PDZRN4, PECR, PERP, PEX11A, PFKFB4, PGBD1, PGGT1B, PGM2, PGM5, PGPEP1, PHACTR4, PHC3, PHF8, PHIP, PHKA1, PHKA2, PHYKPL, PIBF1, PIDD1, PIEZO1, PIGL, PIGN, PKD2L1, PKIB, PKMYT1, PKN2, PKNOX1, PLA2G4A, PLA2G7, PLAAT5, PLAGL1, PLCB3, PLD1, PLD6, PLEKHA4, PLEKHG1, PLEKHH3, PLPP4, PLSCR1, PLXDC2, PLXNA3, PMM2, PMS1, PNPLA7, POC5, POFUT2, POGLUT1, POGLUT3, POLA2, POLI, POLK, POLM, POLR1A, POLR1B, POLR1G, POLR3B, POT1, POU2F1, POU3F1, PPARA, PPARG, PPAT, PPEF1, PPIC, PPIL6, PPM1D, PPP1R3D, PRDM10, PRDM16, PRELID3A, PRELP, PRIMPOL, PRKAA2, PRKAR2A, PRKCQ, PRKD1, PRKD3, PRKG2, PRKX, PROCR, PROM1, PROS1, PROX1, PRPH2, PRR14L, PRR16, PRR19, PRR4, PRRC1, PRSS23, PRSS35, PTGER3, PTGES, PTGS2, PTPDC1, PTPN14, PTPN6, PUM3, PUS1, PUS7, PUS7L, PVRIG, QNG1, QSER1, QTGAL, QTRT2, R3HCC1L, RAB30, RAB3IL1, RACGAP1, RADIL, RADX, RAI14, RALGAPA2, RANBP10, RARG, RASA2, RASIP1, RASSF3, RBAK, RBBP8, RBKS, RBM12B, RBM28, RBM33, RBM43, RBM45, RBMS1, RBMS2, RBPJ, RCC1, RCCD1, RCL1, RCN3, RCOR1, RECK, REG1A, REV3L, RFC4, RFLNA, RFLNB, RFT1, RFWD3, RFX7, RFXAP, RGPD4, RGS16, RGS17, RHBDF1, RHBDL2, RHOBTB1, RHOJ, RHPN2, RIF1, RIIAD1, RIN1, RINL, RIOK2, RIPK1, RLF, RNASEH2A, RNF125, RNF135, RNF144B, ROBO3, ROBO4, RORA, RP2, RPGR, RPGRIP1L, RPH3AL, RPIA, RPP38, RRP8, RSAD2, RSBN1, RSKR, RSPO3, RTEL1, RTN4IP1, RUNX1T1, RYR1, S100A9, S1PR3, SAAL1, SACK1H, SARM1, SAXO6, SBNO2, SCARF2, SCLT1, SCML1, SCN3A, SCNN1D, SCRT2, SEC14L6, SEC16B, SEC31B, SEMA3A, SEMA3C, SENP7, SENP8, SERPINB8, SERPINH1, SERTAD2, SERTAD4, SETBP1, SFI1, SFMBT2, SFR1, SFRP2, SFTPC, SGF29, SGK3, SH3D19, SHB, SHISA6, SHPRH, SHROOM3, SIGLEC8, SIK1, SIPA1, SIPA1L3, SKP2, SLAIN2, SLC10A4, SLC10A7, SLC12A8, SLC13A3, SLC14A1, SLC15A3, SLC16A6, SLC19A2, SLC22A5, SLC24A5, SLC25A30, SLC25A37, SLC25A45, SLC26A4, SLC27A5, SLC2A12, SLC30A6, SLC35E4, SLC38A8, SLC38A9, SLC41A2, SLC44A3, SLC44A5, SLC49A3, SLC5A2, SLC5A3, SLC66A3, SLC67A1, SLC7A2, SLC9A5, SLC9A9, SLCO4A1, SLF1, SLIT3, SMAD5, SMAD9, SMAGP, SMC6, SMURF2, SNAPC4, SNED1, SNTB2, SNX16, SNX33, SOCS4, SOX4, SP1, SP100, SPAG1, SPAG6, SPOPL, SPRED3, SPRTN, SPRYD4, SPSB1, SREK1IP1, SRSF12, SSH2, ST6GALNAC3, ST7L, STAB1, STAG3, STAR, STARD8, STEAP1, STIMATE, STK36, STX17, STXBP2, SUFU, SULT1A2, SUSD3, SYNC, SZT2, TACR1, TAF1, TAF8, TAMM41, TANGO6, TAPBPL, TARBP1, TBC1D2, TBC1D2B, TBC1D31, TBC1D3F, TBCCD1, TBCEL, TBXAS1, TCEANC2, TCF7L2, TCP11L2, TDG, TDRD3, TEAD1, TENT4B, TEX10, TFB1M, TFDP2, TGDS, TGFA, TGFBR1, TGFBR3, TGS1, THADA, THAP1, THAP10, THAP6, THAP9, THEM4, THEM5, THEMIS, THNSL1, THPO, THSD1, THSD7A, THUMPD2, TIGAR, TIGD7, TIPARP, TIPE2, TLCD3A, TLE3, TM4SF18, TMCO6, TMED7-TICAM2, TMEM120B, TMEM132E, TMEM135, TMEM17, TMEM170A, TMEM191C, TMEM200B, TMEM216, TMEM220, TMEM233, TMEM255A, TMEM260, TMEM267, TMEM273, TMEM35B, TMEM39A, TMEM64, TMEM68, TMEM79, TMEM87B, TMX1, TNFAIP2, TNFRSF10B, TNFRSF1B, TOE1, TOP1MT, TOR2A, TRABD2A, TRADD, TRAF4, TRAIP, TRERF1, TRIB1, TRIB3, TRIM13, TRIM16, TRIM17, TRIM25, TRIM56, TRIM68, TRIM69, TRIP10, TRIP13, TRMT5, TRPM4, TRPM7, TSNARE1, TSNAXIP1, TSPAN12, TSSK3, TTC12, TTC13, TTC27, TTC28, TTC31, TTC39A, TTC39C, TTC7A, TTLL3, TUBE1, TYMS, TYW5, UBAP1L, UBIAD1, UBOX5, UBXN7, UGDH, UNC5C, USF3, USP37, USP40, USP42, VAV1, VAV3, VCAN, VPS13C, VPS54, VSIG10L, VSIG4, VSTM5, WARS2, WAS, WDCP, WDFY2, WDR31, WDR35, WDR4, WDR89, WHAMM, WNT2B, WNT7B, WWC3, WWTR1, XPO4, XRCC3, XRCC4, YOD1, ZACN, ZBTB21, ZBTB24, ZBTB46, ZBTB48, ZBTB5, ZBTB6, ZBTB8A, ZC3H10, ZC3H12C, ZFP14, ZFP2, ZFP30, ZFP69B, ZFYVE26, ZIC1, ZIK1, ZNF101, ZNF133, ZNF135, ZNF14, ZNF143, ZNF154, ZNF155, ZNF17, ZNF175, ZNF180, ZNF185, ZNF211, ZNF222, ZNF224, ZNF233, ZNF236, ZNF239, ZNF254, ZNF260, ZNF280B, ZNF286A, ZNF287, ZNF292, ZNF30, ZNF304, ZNF324B, ZNF341, ZNF343, ZNF345, ZNF35, ZNF350, ZNF354C, ZNF391, ZNF407, ZNF41, ZNF419, ZNF420, ZNF425, ZNF433, ZNF445, ZNF446, ZNF467, ZNF470, ZNF471, ZNF480, ZNF483, ZNF493, ZNF503, ZNF507, ZNF516, ZNF518B, ZNF558, ZNF559, ZNF561, ZNF562, ZNF568, ZNF569, ZNF57, ZNF577, ZNF583, ZNF585A, ZNF585B, ZNF587, ZNF589, ZNF595, ZNF607, ZNF608, ZNF610, ZNF611, ZNF613, ZNF621, ZNF627, ZNF646, ZNF654, ZNF671, ZNF684, ZNF688, ZNF689, ZNF691, ZNF696, ZNF697, ZNF708, ZNF764, ZNF766, ZNF780A, ZNF780B, ZNF783, ZNF784, ZNF790, ZNF793, ZNF804A, ZNF827, ZNF835, ZNF844, ZNF846, ZNF879, ZNF92, ZNG1F, ZP3, ZSCAN2, ZSCAN25, ZSWIM6, ZUP1, ZWINT
Column: gb-2014-15-3-r49-S10.xlsx-lev3-Gene
Caption: at a higher level of resolution, all of the expressed genes were divided into **10**  Additional file 10: Table S4hmC, mC, and modC levels on each strand of all individual genes  Click here for file

Genes (1384): ABCA5, ABCA8, ABCB7, ABCC9, ABCD2, ABHD3, ACAD10, ACAD11, ACADS, ACOT4, ACOT9, ACOX3, ACSF2, ACTR5, ADA, ADA2, ADAM17, ADAMTS13, ADCK1, ADCY8, ADORA2A, ADORA2B, ADRA2A, AFG1L, AGAP6, AGAP9, AGL, AGO4, AGPS, AGTRAP, AHCTF1, AHI1, AHNAK2, AKAP9, ALG1, ALG11, ALG12, ALG9, AMMECR1L, AMY2B, AMZ1, ANAPC1, ANAPC10, ANGPTL2, ANGPTL4, ANKRA2, ANKRD16, ANKRD27, ANKRD33B, ANKRD42, ANKRD44, ANKZF1, ANO4, ANO5, ANXA4, AOPEP, AP1G2, AP4M1, AP5S1, AP5Z1, APBB1IP, APEX2, APOL1, APOL3, APOOL, ARHGAP17, ARHGAP22, ARHGAP31, ARHGAP4, ARHGAP45, ARHGEF40, ARID5A, ARL15, ARL6IP6, ARMC5, ARMC7, ARMCX5, ARMH4, ARNT, ARPC4-TTLL3, ARRDC3, ARRDC4, ASCC1, ASCC2, ATF3, ATF7, ATG10, ATG2A, ATOSA, ATP10A, ATP11A, ATP13A3, ATP5MF-PTCD1, ATPAF2, ATPSCKMT, ATXN3, ATXN7L1, ATXN7L2, AVEN, B3GNT4, BAG2, BAG3, BAHCC1, BAIAP2L2, BAMBI, BBC3, BBS9, BCL9, BCL9L, BCOR, BDP1, BET1, BICD1, BICRAL, BIN2, BIN3, BIRC6, BIVM, BIVM-ERCC5, BKGD, BLOC1S3, BLZF1, BMP2K, BMP8A, BMPER, BMPR1A, BMPR1B, BNIP2, BRAF, BROX, BTAF1, BTD, BTG1, BTN3A1, BTN3A2, BTN3A3, C10orf88, C11orf71, C16orf46, C17orf107, C17orf58, C1GALT1, C1R, C1orf54, C2CD2, C2orf76, C4orf33, C8orf76, CA8, CAAP1, CACNA1C, CACNA2D2, CAMKMT, CAPN7, CARF, CAV1, CAV2, CBFA2T3, CBFB, CBL, CC2D1B, CCDC14, CCDC167, CCDC174, CCDC181, CCDC50, CCDC59, CCDC69, CCDC74B, CCDC93, CCDC97, CCL5, CCN1, CCNL1, CCNT2, CCNYL1, CD22, CD302, CD37, CD4, CD68, CDC14B, CDC42EP3, CDC7, CDC73, CDCA5, CDH5, CDH9, CDK5RAP2, CDKN1A, CDKN3, CDYL2, CELSR3, CEMIP2, CENATAC, CENPC, CEP126, CEP164, CEP19, CEP250, CEP290, CEP350, CEP43, CEP72, CEP83, CEP85L, CFAP44, CFAP97, CHAD, CHAF1A, CHAF1B, CHRAC1, CHRNA2, CHRNB1, CHST12, CHST8, CHSY3, CIDEB, CIDEC, CILK1, CITED1, CKAP2, CKLF, CLEC11A, CLEC14A, CLK4, CLN3, CLUL1, CLXN, CMTM6, CMTM8, CNNM3, CNOT10, CNPY4, CNTN3, CNTROB, COBLL1, COG3, COL18A1, COPZ2, COQ2, CORO2A, CORO7-PAM16, COX15, COX18, COX19, CPLANE2, CPPED1, CPSF2, CRABP2, CRACD, CRADD, CRB1, CRB2, CROCC, CROT, CRY1, CSAD, CSRNP1, CTDP1, CTH, CTNNAL1, CTTNBP2NL, CWC22, CWC25, CWF19L1, CWF19L2, CXADR, CYB561A3, CYB561D1, CYB5D1, CYB5R4, CYBB, CYP2E1, CYP2U1, CYYR1, DBT, DCAF1, DCAF10, DCAF15, DCAF16, DCP1A, DCP2, DCUN1D5, DDX28, DDX52, DDX55, DDX59, DENND1B, DENND4A, DEPDC5, DERA, DET1, DGKD, DHFR2, DHRS1, DHRS12, DHTKD1, DHX32, DHX35, DHX37, DHX57, DIS3, DIS3L2, DLC1, DLK2, DLL3, DLX6, DMAC2L, DNAJC16, DNALI1, DOCK10, DPH5, DPP3, DPP9, DPY19L3, DPY19L4, DPYD, DRC8, DRD1, DSCAM, DSEL, DTD2, DTWD1, DUS2, DUS4L, DUSP10, DUSP16, E2F6, ECRG4, ECSCR, EEF1AKMT1, EFCAB7, EFNA1, EFNA5, EGFR, EHBP1L1, EIF1AD, ELAPOR1, ELF2, ELFN1, ELN, ELOVL6, ELOVL7, EML3, EMP2, EMX2, ENOX1, ENPP6, ENTPD1, ENTPD2, ENTPD4, EOLA2, EP400, EPB41L5, EPHA3, EPHA5, EPHA6, EPHB2, EPSTI1, ERCC5, ERG, ERMARD, ERP44, ERV3-1, ESS2, ETNK2, ETV3, EXD3, EXOC8, EYA2, EYA3, FADS6, FAM117B, FAM124A, FAM135B, FAM162B, FAM193B, FAM222B, FAM43B, FAM76A, FAM78B, FAM86B1, FANCF, FANCG, FANCL, FARP2, FARS2, FASTKD5, FAT1, FBXL12, FBXL20, FBXL7, FBXO22, FBXO46, FCGR3A, FCHSD1, FDX1, FECH, FES, FGF2, FGF7, FHIP2A, FHL3, FIBIN, FITM2, FKBP5, FKTN, FMNL3, FNBP1L, FNBP4, FNIP1, FOLR2, FOXJ2, FOXO1, FRMD6, FRYL, FSD1L, FZD3, FZD4, FZD8, GAB1, GABPA, GABPB1, GABRB1, GAL3ST1, GAL3ST3, GALK1, GALK2, GALNT10, GALNT13, GALNT14, GALNTL5, GARRE1, GBP4, GCFC2, GCLM, GCN1, GCOM1, GDF10, GDPD5, GEMIN2, GEMIN7, GEMIN8, GFPT2, GFRA1, GGCX, GIMAP6, GLCE, GLIS2, GLMN, GMCL1, GMNN, GMPPB, GNAI3, GNB1L, GNB4, GNG12, GOLGA1, GOLGA8B, GOLPH3L, GPATCH1, GPC4, GPER1, GPHRB, GPIHBP1, GPR143, GPR173, GPR61, GPT, GREM1, GRIK1, GRIK4, GRIN3A, GRM1, GRM7, GRM8, GRPEL2, GTF2E1, GTPBP3, GYG2, GYPC, H2AJ, HAMP, HAP1, HAUS2, HAUS4, HAUS6, HBEGF, HCK, HDAC10, HDAC4, HDIP1, HECTD2, HECW2, HEXD, HHEX, HIPK4, HIVEP1, HLCS, HMGN5, HMGXB4, HMOX1, HOOK1, HOOK2, HPR, HPS3, HPSE2, HS3ST1, HSD17B1, HSPE1-MOB4, HYAL3, HYKK, IDI2, IDNK, IFFO2, IFIT2, IFIT5, IFNAR2, IFT81, IGF1R, IGF2R, IGSF1, IGSF3, IKBKB, IL10RB, IL13RA1, IL17RC, IL1RAP, IL33, ILDR2, INCENP, ING1, INO80, INSR, INTS4, INTS6, INTS8, IPO11, IRF8, ISLR2, ISYNA1, ITGB8, ITPKC, ITPR2, ITSN2, JARID2, JDP2, JMJD7, JMY, JPH1, JUP, KANK2, KANK3, KANSL2, KAT6A, KATNAL1, KATNBL1, KBTBD7, KCNA5, KCNAB3, KCNB2, KCNG1, KCNH7, KCNJ12, KCNK12, KCNQ4, KCNS2, KCNS3, KCTD16, KCTD4, KDM1B, KDM6A, KHDRBS2, KIAA0753, KIAA1586, KLF12, KLHDC8A, KLHL17, KLHL20, KLHL23, KLHL24, KLHL27, KLHL3, KLHL36, KLHL8, KLK5, KMO, KMT2C, KMT5C, KRT5, KSR1, L2HGDH, LACC1, LAYN, LCMT2, LCN15, LCNL1, LCP1, LDAF1, LDAH, LDLRAP1, LEF1, LGALS9, LGR4, LHFPL2, LIG1, LIG3, LILRB4, LIMD2, LIMS1, LIN7A, LIN7C, LINS1, LIX1L, LMBR1L, LMLN, LPL, LRIF1, LRRC10B, LRRC2, LRRC55, LRRC58, LRRC7, LRRC8C, LRRCC1, LRRK1, LRRK2, LSP1, LSR, LTBR, LUZP2, LYSMD4, LYVE1, MACROD1, MADCAM1, MAEL, MAFB, MAML1, MAN1A1, MAN2B1, MAP2K3, MAPDA, MAPK13, MARCHF1, MATCAP2, MAVS, MCM6, MCMBP, MDM2, MEAK7, MED1, MED12, MED13, MED17, MED23, MED30, MELTF, MET, METRNL, METTL1, METTL14, METTL15, METTL16, METTL25B, METTL6, MFAP3, MFHAS1, MFN1, MFSD8, MGP, MIA2, MICA, MICAL1, MICALL2, MIDEAS, MINDY1, MINDY2, MIPEP, MIS12, MISO1, MKX, MLIP, MLLT3, MMACHC, MMP28, MNAT1, MOB1A, MOB1B, MOCS3, MORC2, MPP7, MPV17L2, MREG, MRI1, MRPL22, MRPL42, MSANTD1, MSH6, MTERF1, MTFMT, MTHFR, MUTYH, MXD1, MXRA8, MYADML2, MYH7B, MYO1C, MYO9A, MYSM1, NAA40, NAAA, NADSYN1, NAF1, NAGA, NAPRT, NATD1, NAV2, NBPF10, NBPF14, NBPF15, NCAPD2, NCK1, NCKAP5L, NDC1, NDOR1, NEK1, NEK3, NEU4, NFIA, NFIL3, NFKB1, NFKBIE, NFRKB, NHLRC1, NIP7, NIPBL, NKAIN1, NKIRAS2, NKTR, NKX2-2, NLGN1, NME6, NMNAT3, NOL10, NOL12, NOL8, NOS3, NOSTRIN, NOTCH1, NOTCH3, NOXA1, NPAS3, NPPA, NR1H3, NR2C2AP, NR4A2, NRARP, NRG1, NRIP2, NRP1, NRP2, NSMAF, NSUN6, NT5C1B-RDH14, NUDCD1, NUDT7, NUP188, NUP214, NUP98, NWD1, NWD2, NXN, NXPH2, NXPH4, OAS2, OAS3, OAZ3, OGFOD2, OGFOD3, OPA3, ORAI1, ORAI3, ORC2, ORC6, OSBPL11, OSBPL3, OSBPL6, OTUD6B, OTUD7A, OTUD7B, OXSM, P2RX6, P2RX7, P4HA2, PAGR1, PAH, PALM2AKAP2, PAN2, PARP10, PARP4, PARP8, PAX7, PAXBP1, PBX3, PCBP3, PCDHA12, PCDHA13, PCDHA3, PCDHA5, PCDHB4, PCDHB5, PCNX1, PDE12, PDE4D, PDK1, PDP2, PDPR, PEAK1, PELI1, PEX1, PEX12, PEX3, PFAS, PGAP1, PGAP2, PHF11, PHF19, PHKG1, PHOSPHO1, PHOSPHO2-KLHL23, PHTF1, PHTF2, PHYHD1, PIAS2, PIGV, PIK3C2B, PILRA, PILRB, PINX1, PIR, PKD2, PLA2G5, PLAAT1, PLCB2, PLCB4, PLCD1, PLIN2, PLOD2, PLOD3, PLPP6, PLSCR3, PNMA5, PNP, PNPT1, POC1B, POFUT3, POFUT4, POLR1F, POLR3D, PPAN, PPIL4, PPIP5K2, PPP2R3A, PPRC1, PPWD1, PRC1, PRKAA1, PRKCH, PRKD2, PRMT3, PRMT9, PROSER1, PRPF39, PRR5L, PRRX1, PSKH1, PSMC3IP, PSME4, PSTK, PTAR1, PTBP3, PTCD2, PTCH1, PTGR2, PTH2R, PTK7, PTPN13, PTPN21, PTTG1, PUDP, PUS3, PUSL1, PXDC1, PXMP4, PYROXD1, QPCTL, QRSL1, QSOX2, RAB32, RAB3B, RAB3D, RAB41, RAB43, RAB6C, RABEP2, RABGAP1L, RAD9A, RAP2B, RAP2C, RAPH1, RASAL2, RASGEF1B, RASGRP3, RASSF1, RAVER1, RAVER2, RBM11, RBM19, RBM24, RBM27, RBP7, RCBTB2, RCE1, RDH13, REC8, RECQL, RECQL5, REEP3, RELN, RELT, RENBP, RERGL, RESF1, RET, RFC3, RFC5, RGPD8, RHBDD1, RHCG, RIC1, RICTOR, RIN2, RINT1, RIOX2, RIT1, RNF128, RNF138, RNF149, RNF168, RNF2, RNGTT, RNPC3, RNPEP, RO60, ROCK1, RPA3, RPAP2, RPL22L1, RPS6KA1, RPUSD2, RRP1B, RSBN1L, RTL8B, RTP1, RXYLT1, RYK, S100A10, SAMTOR, SAPCD2, SAV1, SBF2, SCAF11, SCAI, SCLY, SDE2, SDS, SDSL, SEC22A, SEC23IP, SEC24D, SEMA5A, SEMA5B, SEPTIN1, SEPTIN10, SERAC1, SERPINB1, SERPINB9, SERTAD1, SESN2, SETD1A, SETD1B, SETD6, SGPL1, SGPP2, SH2B2, SH2B3, SH3BP2, SH3BP4, SH3RF3, SHD, SHLD1, SHMT1, SHPK, SHROOM1, SHROOM4, SIDT1, SIRT1, SIRT4, SIRT7, SLC12A7, SLC15A4, SLC18A2, SLC19A1, SLC22A15, SLC24A4, SLC25A10, SLC27A3, SLC29A2, SLC35C1, SLC35D2, SLC35D4, SLC35E3, SLC35F3, SLC35F5, SLC39A11, SLC45A3, SLC46A1, SLC46A3, SLC49A4, SLC50A1, SLC68A1, SLC6A6, SLC7A4, SLC7A6, SLC9A8, SLIT2, SLN, SLX9, SMAD4, SMARCAD1, SMARCD2, SMC2, SMCHD1, SMCR8, SMIM3, SMIM8, SMPDL3A, SMPX, SMYD4, SNAP23, SNTG1, SNX24, SOCS6, SOD3, SOS1, SOSTDC1, SOX12, SOX13, SOX21, SOX5, SPG11, SPHKAP, SPOUT1, SPPL2A, SPRY4, SPSB2, SPX, SRD5A3, SRRM5, SSH3, ST18, ST6GAL2, ST6GALNAC4, ST8SIA1, ST8SIA4, STAG1, STAM2, STARD13, STBD1, STING1, STK11IP, STK17A, STK4, STN1, STOX2, STRIP2, STRN, STX2, STX3, SULF1, SUMF1, SUSD1, SUV39H1, SYNJ2BP, SYNPO2, SYT9, SYTL5, TAB3, TACC2, TAF2, TAF3, TARBP2, TARP, TASOR2, TASP1, TBC1D1, TBC1D15, TBC1D30, TBC1D4, TBP, TCERG1L, TCF3, TCIRG1, TCTN1, TDP1, TEDC1, TENM4, TEX29, TEX30, TFR2, TGFB1, TGFB2, TGFBRAP1, THBS3, THOC1, THOC2, TIAM2, TICAM1, TIE1, TIGD1, TINAGL1, TIRAP, TJAP1, TLR4, TM9SF1, TMC7, TMCC3, TMEM107, TMEM116, TMEM117, TMEM119, TMEM138, TMEM140, TMEM143, TMEM161B, TMEM164, TMEM169, TMEM179, TMEM185B, TMEM187, TMEM191B, TMEM192, TMEM196, TMEM209, TMEM221, TMEM229A, TMEM234, TMEM44, TMEM53, TMEM86B, TMF1, TMLHE, TMOD3, TMSB15B, TNFSF9, TNNC2, TNNT1, TNRC6C, TOM1L1, TOP6BL, TOPORS, TOR1AIP2, TP53, TP53RK, TPK1, TRAF2, TRAM1L1, TRIM32, TRIM4, TRIM52, TRIM62, TRIP11, TRIP4, TRMO, TRMT10B, TRMT2B, TRMT61B, TRNAU1AP, TRPC1, TRPV2, TRPV6, TRRAP, TSC22D2, TSEN2, TSEN54, TSPAN4, TTC14, TTC21B, TTC32, TTI2, TUBGCP3, TUFT1, TULP3, TUT1, TUT4, TVP23A, TWSG1, TXLNG, TXNDC16, TXNL4B, TYW1, TYW1B, TYW2, UAP1L1, UBA6, UBA7, UBASH3B, UBR2, UBTD2, UBXN10, UBXN2A, UCKL1, UCP2, UEVLD, UGCG, UGGT1, UIMC1, UNC5B, UNC5D, UNC79, UNC93B1, UPP1, UPRT, UQCC5, URB1, USP13, USP15, USP24, USP36, USP38, USP43, USP6NL, UTP14A, UTP14C, UTP23, VASN, VASP, VCL, VCPIP1, VILL, VPS13A, VPS37A, VWC2L, WAPL, WASHC4, WDR3, WDR36, WDR5B, WDR86, WDR91, WDSUB1, WHRN, WIPI1, WRAP53, WTIP, XAF1, XK, XKR8, XRRA1, YARS2, YBX3, YEATS4, ZBED8L, ZBTB2, ZBTB33, ZBTB40, ZBTB41, ZBTB43, ZBTB7C, ZC3H12B, ZC3H3, ZC3HAV1, ZCCHC18, ZCCHC2, ZDBF2, ZDHHC1, ZDHHC18, ZDHHC24, ZDHHC3, ZFC3H1, ZFP28, ZFP3, ZFP41, ZFP62, ZFP82, ZFX, ZHX2, ZIC2, ZIM2, ZKSCAN5, ZMAT1, ZMYM6, ZNF136, ZNF138, ZNF140, ZNF148, ZNF16, ZNF160, ZNF18, ZNF197, ZNF212, ZNF223, ZNF227, ZNF232, ZNF253, ZNF266, ZNF274, ZNF277, ZNF281, ZNF318, ZNF319, ZNF324, ZNF326, ZNF333, ZNF346, ZNF37A, ZNF394, ZNF398, ZNF408, ZNF429, ZNF438, ZNF441, ZNF451, ZNF496, ZNF497, ZNF502, ZNF506, ZNF510, ZNF514, ZNF517, ZNF529, ZNF536, ZNF554, ZNF567, ZNF570, ZNF574, ZNF575, ZNF579, ZNF581, ZNF584, ZNF598, ZNF605, ZNF623, ZNF644, ZNF675, ZNF7, ZNF703, ZNF704, ZNF707, ZNF71, ZNF74, ZNF747, ZNF75A, ZNF776, ZNF786, ZNF791, ZNF83, ZNF839, ZNF862, ZNF865, ZNF883, ZNF91, ZNG1E, ZNHIT6, ZSCAN21, ZSCAN29, ZSCAN32, ZSCAN9, ZSWIM1, ZW10, ZWILCH, ZXDB, ZZEF1
Column: gb-2014-15-3-r49-S10.xlsx-lev4-Gene
Caption: at a higher level of resolution, all of the expressed genes were divided into **10**  Additional file 10: Table S4hmC, mC, and modC levels on each strand of all individual genes  Click here for file

Paper: PMC4053808 (part 2 of 5)
